Source: Rummagene, which extracts columns of genes from supplementary tables. Genes are given as human symbols even where the study used another organism, and not in the table's order.

Genes (17): C16orf95, ZCCHC14, ZC3H18, FBXO31, CA5A, ZFPM1, IL17C, KLHDC4, MVD, PRB3, MAP1LC3B, BANP, SLC7A5, SNAI3, JPH3, CYBA, ZNF469
Column: 41467_2019_12610_MOESM6_ESM.xlsx-Sup_Fig_S1b_and_S1c-Unnamed_1
Caption: Source Data

Paper: PMC6789141
